Source: Rummagene, which extracts columns of genes from supplementary tables. Genes are given as human symbols even where the study used another organism, and not in the table's order.

Genes (14): APC, CDC73, EZH2, H1-2, H2AC4, H2BC3, HIC1, MEN1, PRUNE2, RASSF1, SFRP1, SFRP2, SFRP4, WT1
Column: ijms-18-00310.nxml--Gene_ID
Caption: The available data, summarized in **Table 1**  Aberrant gene expressions and related molecular mechanisms in parathyroid carcinomas compared with normal parathyroid glandsLoss of function mutated genesCDC73PRUNE2MEN1Hypermethylated genesHIC1APCRASSF1ASFRP1SFRP2SFRP4CDKN2A/p16CDKN2B/p15WT1Hypomethylated genesC19MCAberrantly expressed chromatin remodeling genesHIST1H1CHIST1H2ABHIST1H2BBEZH2

Paper: PMC5343846
